Source: Rummagene, which extracts columns of genes from supplementary tables. Genes are given as human symbols even where the study used another organism, and not in the table's order.

Genes (2263): TNFRSF19, ZNF616, ANKK1, SERPINB6, SLC24A5, RFK, TLCD2, CHD6, OSBPL8, CA3, MOCOS, CDON, FAM227A, CDK8, GNA12, LIN7A, FZD9, SMAD4, FER1L6, DNAJC22, PHPT1, ZNF454, ZNF217, HSCB, PCDHGA11, C9orf85, RAB26, HYI, PPARD, DDX60L, PLPP6, SPATA6, PRPH, LHFPL4, NR3C1, TMEM268, KLF7, NAP1L1, WRNIP1, SLC25A37, SLC44A4, HIF1A, TRIM5, METTL2B, MAGED2, FAM120C, PHF2, HLA-DRB1, CADM1, PDE4C, ZSCAN31, PCDH17, MIMS2, ZFP2, TAOK3, LRRN1, MAN2A2, CDC37L1, PCDHGA5, ZNF3, NUDT2, TRMT11, HSD11B2, TBL1Y, PKN3, CHRFAM7A, TINAGL1, ZMIZ2, PAN3, FAM76B, GLIS2, GOLGA8A, ABL1, LOX, SPATA31C2, DKKL1, EIF2AK1, CNTN2, CHAC1, HLF, H2AZ2, SEMA4A, CFAP92, SCD, CGNL1, HRC, GNG4, DPYSL5, BCL9, SLC1A1, ATG2B, DENND3, ZBTB44, IQCN, MLLT6, PRMT6, NPTXR, GNG13, DIS3L2, ZNF100, ELK4, PNPLA3, THSD7A, SPIN1, ZIK1, FAM185A, DCAKD, SEMA3D, GIGYF1, MORN5, RAI2, STK31, ZNF432, LCP1, CRACR2A, MAPK11, SIRT5, STXBP1, GRM4, SMIM41, CNDP1, SLC15A2, C9orf43, CCDC171, SGSM2, NR1D1, COL4A3, B3GALT2, MRPL42, METTL15, PNPLA7, IFTAP, MBP, WNK2, RBM33, CHRNA7, RAB27A, FGF21, GDPD1, SGMS1, MEIS3, CPAMD8, UBE2H, SMURF2, TCP11L2, PRKCD, PSMD13, FICD, CRYM, RASSF9, RAMACL, CADM2, C9orf72, FAM174B, KLRK1, TRIM68, ERICH6B, ATG10, TTLL6, HTR2C, MOV10L1, RHBDD1, NUCKS1, RAB6D, FOXD1, ARHGAP28, IZUMO1, GNB2, PEA15, CCDC148, TRDMT1, CELSR1, PNLIPRP3, SLC10A7, ZNF391, HACL1, AARS1, ZER1, PPP1R3D, ADCY7, NPIPA6, POTEM, GP5, ZNF546, SHLD1, DOC2B, TNK2, UBE2J1, PHAF1, SCRN3, AKAP12, SLC11A2, PDGFA, LTBP2, THUMPD1, PARP11, SLC22A11, TYRP1, EFCAB13, ZNF12, CANT1, CEMP1, ZNF233, NEURL1B, NPY4R, TBC1D3G, METTL25, JMY, PHOSPHO2, CC2D2A, LZTFL1, CYRIA, SEMA4D, QSOX2, GPC2, KLF8, TBL1XR1, ZNF25, ZXDA, TJP1, SLAIN1, FRA10AC1, ESRP1, ATXN10, SFTPA2, CDC14B, FDXR, TAB3, CTH, CHD3, C19orf67, FBXL20, CIMAP1D, GDF1, ENPP3, RPL10L, CNTNAP1, FAM219B, QRICH2, TTLL1, PSPH, IFT27, RCN1, PHF14, TARS3, SIRAL2, INHBB, ZNF566, RTN4R, GMDS, MEX3C, MPHOSPH9, HBP1, LATS1, SECISBP2, ATRX, TRPV6, NSMF, APOD, RMI1, ATF7IP2, IL1RN, ADAP1, ING3, QNG1, DNASE2, ZNF33B, CORO2A, ZNF658, ITPRID2, DEFB132, PRSS1, SETBP1, AGBL3, CXCR5, PARP8, ZNF844, ZNF559-ZNF177, ZBTB16, ZNF503, ZNF629, CTSO, TSSK2, MYLK4, TMEM44, SUMF2, APLP2, TMEM204, ZNF99, FXN, VAV2, RNF208, BET1, AP4M1, EPPK1, LARGE2, RASA4B, CD151, MACF1, HOXB13, POLR1F, SMDT1, TBXAS1, RHOU, XPA, ZNF283, FOXP1, SSTR5, C20orf96, DMGDH, EXOSC5, SHC2, KCNJ11, NPIPA5, WDR72, ALDH2, SREBF2, CLGN, TRA2A, ARF5, RELN, EPHX2, SLC22A31, PCDHGA4, TSPYL2, RAB19, SP9, CEMIP, PTPN4, NCF1, NAALAD2, TACR1, CALD1, PABIR3, ZNF85, MAN1B1, B9D1, XBP1, TNIK, PCDHGC5, FGFR4, SYCP2, ACADL, EPB41L4B, RETREG1, ATF2, DCUN1D4, LRRC7, ATP6V1C2, ZNF578, PNMA3, ERN1, AJM1, VWF, DGKB, KCNN2, CEL, ZMYM2, SEPSECS, RAPGEF4, SEMA6D, NFIL3, PCNX4, KCTD12, ADAMTS13, RABL2B, LGALS4, PLA2G2A, EEIG1, COL4A5, GNMT, ZNF671, ZNF501, H2AJ, HSBP1L1, WDR5, PASK, GARIN5A, BMAL1, BRI3, SETDB2, ABCB11, C1QTNF6, SPATA4, ZNF726, SAMD15, PTX4, DYNC2H1, SLC5A2, ERBB2, TMEM38B, FADS2, SHANK1, GPT2, NCAM2, DST, SMUG1, FBXW5, TCTN1, TENM1, SYCE1, FOLH1, LRATD2, NSG1, RANBP2, INPP4B, BLTP3A, RAB30, ZXDB, ZC3H7B, SNED1, SLC45A3, CFAP47, ATE1, EXPH5, JMJD1C, TSPO, PIK3R1, TMEM59L, PPL, HPGD, CEBPB, GCNT1, RPL36A-HNRNPH2, ZNF780B, ICAM5, LRRC63, HRK, PLXNB3, ZNF846, PPP1R26, RBIS, SMCO3, ZNF568, LGR6, GNAO1, WDR19, OGDH, PPIL6, CALML4, SUDS3, COQ5, UAP1, ASZ1, ZNF606, ROBO3, PRSS16, VPS41, ZNF780A, BACH2, ZNF783, PIPOX, RPL7A, RYBP, ST7, SENP6, HERPUD1, AKAP6, ARHGAP8, TARS1, DEGS2, HMX1, ANKAR, ZNF665, ZNF680, ENOSF1, ZNF221, ZNF652, CCDC40, TM4SF18, LRP12, BEST1, TRIM44, ZP1, HEMK1, SLC1A5, SPDYE2, SESN1, BKGD, CHST6, ADTRP, PPP1R1B, ICE2, ZNF814, ZNF195, DNHD1, BRSK2, PMAIP1, MTHFD2, BRAF, RXRB, CARS1, LPAR3, PPFIA2, SHLD2, FAXC, MEFV, HTR3A, CD177, BAZ2B, HOXB8, SYT6, AK9, COBLL1, VEPH1, ZNF132, MRTFB, CAT, FBXO25, HSD17B2, RNF125, COG5, CYP39A1, MMAB, CTXN1, ZNF586, LRRC69, B4GALNT4, ZNF84, HBQ1, FIS1, RBKS, PCDHB6, EPB41L5, SEMA3A, KDM6A, CA2, STMN3, ZNF415, RAB37, ELAPOR2, KCNH6, ABCB7, MYO7B, GRPEL2, CAMK1, RERG, COL12A1, PLA2G5, CWH43, KLHL3, ZFHX4, PLPP7, ZBED8L, PTGFR, CCN3, YIPF4, ZNF585A, COLQ, CA13, ARSA, MIPEP, AP1S3, DSE, SLC2A10, GLIS3, RTN1, NXF2B, BAHCC1, CDH8, CUX1, NRTN, KCNAB2, PRR5, APOBR, VASN, HESX1, TMC7, ZNF775, PI4KA, FARP1, TRPC7, PKIG, IL1RAPL1, HUS1, ASRGL1, ENOX1, PAQR4, ZNF560, OGT, PEG3, INSYN2A, IL38, ZNF835, SPIN2B, ZNF624, ASTN1, IRX2, ZNF383, MYOZ3, NMRK1, LYRM1, PCDHB11, NALF2, WAS, TNFRSF9, NBPF1, C12orf60, POTEE, MPDZ, DHRS3, UAP1L1, NR1D2, PCK2, FAAH, MBOAT2, ZNF506, ZNF471, GABBR1, PDSS2, DNAJC30, CACFD1, MMP16, WSCD1, MRPS16, PJVK, NAALADL2, PALM2AKAP2, ZNF737, AGTRAP, ZNF516, MRPL41, RPS6KC1, EYA4, MCUB, ELMOD1, ZC3H6, KCNQ1, FBXO7, TRIM13, RDH11, MYLK, P2RY1, KCNMB4, ERMAP, BCAR3, SPDYE2B, TCAIM, RPS6KA6, CYP2R1, ODAD4, IFT140, AK8, RASSF8, ACTL10, APLF, PDE2A, MCFD2, FANCF, GUCY1A2, SNX30, SDSL, CTDSP1, USP9Y, PHLDB2, ARC, COL10A1, GLO1, CFAP410, IRGM, SLC18A2, TRAPPC2, COL17A1, GADD45G, FAM8A1, CPNE6, PRKAR1B, ISL2, SLC25A33, CFAP206, TRIM3, ACP3, ACACA, NOL3, SMCO2, PLXDC2, F2R, ANKS6, KLHDC9, ZNF300, RNF222, DEUP1, OSBPL5, LYRM9, STING1, TENM3, VCF2, ZNF528, PCDHGB1, COMMD3-BMI1, LRP1, CD38, RAB17, SHISA2, TEX22, DNAH5, ZBTB18, SAXO1, ADGRG6, MAP9, ADRB1, KCNJ2, MEST, CASD1, CCT6B, MOB3A, CBFA2T3, ACSM1, CA1, PPP3R2, EAF2, CYSRT1, SMARCA2, ZNF875, PIK3AP1, PURA, PLEKHH1, ZNF66, CDC14C, CFAP144, SLC2A11, RALGDS, DPP7, APC2, PIK3IP1, TRMT10B, ZBTB5, KDM7A, SMO, UNC80, IL17REL, SOX11, ZKSCAN1, LIG3, HOXB9, WASL, PLK5, CAPN9, CDKN1C, OR4M2B, UFM1, PCDHGB2, IL25, ZBTB43, UTRN, SLC30A10, PEX10, GABRB3, NDRG3, KRCC1, KIF1A, USP43, DNASE1L1, ENTPD2, SLC35F2, PPM1L, PGAP3, ST8SIA4, PCDHGA12, MNX1, SLC3A2, ZNF345, ARHGEF9, CAP2, ATP2C2, FRMPD1, ERBB3, TRMO, TIRAP, FSD1L, ACSS1, JDP2, BCAM, MANEA, OPLAH, TMEM80, KLHL1, KIFC2, PMS2, DCDC2C, DPYD, MCCC2, SLC26A5, TBC1D4, AKAP9, LANCL1, SHMT2, RTL10, NUAK2, KLF4, FAM110B, PCDHB14, ZBTB11, DIPK1B, MTHFD1L, PFKFB1, MEGF6, LRRC24, ZNF483, FAM167A, PRAG1, ANKRD31, ZNF394, NUCB2, LHX4, TRPM5, GPSM1, FGFRL1, STXBP5L, NUTM2A, PPFIBP2, PYURF, MYCBP2, LONRF1, CLUL1, CCNA1, STARD4, CDCA7L, RWDD2A, RGS16, GRPR, LEKR1, NIBAN2, TIGD6, RSPH14, CLTRN, HYDIN, PBX3, IFI35, RASSF4, LIN7C, MARF1, L3MBTL3, PTPRC, RYR2, ZNF385B, ZMAT1, PPP1R14C, TBPL1, ATM, IDNK, GATAD1, MIA2, ACAD11, RFPL2, KREMEN2, ABCA2, RIMS1, C11orf58, ACSL4, ZNF492, GPR146, ATP6V1G2, LRRIQ1, SEC31B, FBLN2, SPDEF, TMEM100, RAP1GAP, CPLX1, STAG3, C1RL, AOC1, ANP32A, GRIN1, ASPNAT, TBC1D5, UNKL, CIAO3, PUM3, SEC16A, FAM217B, RNF20, GHRHR, CENPS, TMEM158, ENGASE, ZNF419, DDIT3, ZIC5, PCDHB3, CRTC1, ZNF22, GPR107, FAM78A, SFMBT2, POT1, CUL7, TBX4, DTNB, WDR91, RWDD2B, PCDHB13, EPHB6, FAM228B, NANOGP8, ACSL6, SLC6A17, KAT6B, RAB36, RBL2, ZNF681, XPOT, KCNG3, SHROOM2, EBF3, SSBP2, ADGRB2, EFHC2, FUT1, HSD3B7, B3GALT9, TRIM66, CAMKK1, MAK, GTF2IRD2, ZNF429, EGFL7, GRIK5, CHRNA2, PLA2G7, TMEM178A, OR5B2, PRAC2, TLN2, MIA3, BARX1, TANC1, GPRASP2, GRB14, ZNF708, TRPM4, DPP4, HEMK2, SHANK2, XKR5, TMEM91, KIF26A, TTC7B, RGPD6, THPO, NAV1, USP25, SEC22C, FGFBP3, SLC25A16, THBS3, KLF12, NPIPB4, MTA3, PTPRO, ATP8B2, ZNF19, TMEM187, PUM2, SDHAF4, IGF2BP3, SOX12, SRL, GTPBP2, ULBP1, TNFRSF25, DHRS12, SOX6, PCDHGA8, MYT1, OR52N5, ZFAND2A, PRUNE2, MATK, ZPBP2, MUC5AC, KCP, TRIB3, HSD17B7, FKBP10, CAPZA2, EFNA1, SWAP70, ZDHHC21, RPE, ZNF30, ENDOG, CIMIP6, ZNF74, EXD1, APBB1, KLKB1, PCDHB4, COPZ2, LRSAM1, TERT, EPRS1, TXNRD2, R3HDM2, PCMTD2, CEBPZOS, SHISA8, KDM4A, NINL, NAA80, SCNN1D, TRPC1, ENDOD1, SMIM45, CEBPG, ZNF555, POTEH, FBXO15, ECI1, SLC2A12, PLPPR1, GSDMD, BMP8A, CAMK2B, CXCL12, FAR1, EPHA10, WDR13, GGT1, RYR3, TTC21B, PRAMEF12, RAB6C, GCNT2, PPFIBP1, AGXT, DTNA, CATIP, IL6R, SLC29A3, CDH26, NPPC, SLC25A30, FTCDNL1, COL14A1, ARID3C, CCDC83, CARF, UNC5C, TOM1L1, FUBP3, CCDC30, SLC25A2, ZNF282, TNFSF4, MAB21L4, BCR, GLOD5, NPIPA1, VANGL2, SBF2, DSC1, CUBN, CBR4, C1GALT1, PGM3, HEPACAM, ZNF677, IGFBP2, PDZD8, SLC7A1, LRGUK, BET1L, CLPX, ZNF93, COL9A3, ELAC1, ALDH1A3, CBS, ZNF396, THSD7B, GALNT7, PSEN1, LRRC61, HGD, PHGDH, PAX1, CACNA1H, MYO6, RABGAP1, HOXC5, ANO9, BCAT1, CYREN, SLC43A1, SPATA1, ZSCAN5A, GRID2IP, FJX1, SLC38A4, OR5B12, ZNF181, ZNF850, CCDC186, BLOC1S6, NAV3, ZBTB26, SAMD5, DNAJC10, MERTK, STKLD1, CCDC85A, SESN2, PCDHGB6, NOXA1, NFRKB, IGBP1, KLF9, TTC34, NPIPA8, SAMTOR, INVS, PAK1, VWDE, CCDC50, CARTPT, INHBE, VEGFB, ARPC1B, BAIAP2, EHBP1L1, LYPD6, COPB1, RPS19BP1, UHRF2, COG3, CDNF, TPRN, POTEG, C2orf72, AQP7, RAD23B, VCX2, HYCC1, HID1, RELL2, TMC2, SLC25A27, TAF8, ZNF559, ATRNL1, PDIA5, CIZ1, SLC39A10, BROX, TSPAN18, APLN, AJUBA, CASKIN1, DENND1B, DNAAF6, BICRAL, TWF2, REPS2, PRR36, GOLGA1, SPTLC1, NEO1, COL5A2, EIF2AK3, BSPRY, RPS6KA2, TTC29, TTC16, SIRT3, TNS1, H6PD, SARS1, ITGB4, NLRX1, SPNS3, CREB3L2, NETO1, AFF3, PKP2, SAYSD1, MYO1A, ATOH1, UTS2B, DGKH, MCCC1, IMMP2L, MORC2, PCED1A, SVEP1, RALYL, EPHA7, GLE1, RSPH1, PRSS8, HSD17B14, ZNF676, TACC2, DBP, MAF, CCDC89, ACKR3, TBC1D8B, IARS1, BAIAP2L2, IQGAP2, CNOT12, VHL, KLF10, IFT70A, VWA2, DNAH6, CFAP69, RFX3, ZNF615, ATP8A2, SI, ZNF793, SNTA1, TAB2, AK7, SPTY2D1, RIMS4, UBN2, TOMT, PPP4R4, FSTL1, LARP6, SEC14L5, RGS12, CNKSR3, PKP1, ALG13, CCDC180, ZNF517, SLC35F5, GLDC, UBAC2, ACTR3C, DDIT4, SNAPC4, GOLGA6L4, ARHGAP32, NEK8, SPAG8, NLRP12, LY6E, WBP11, BCL11B, TSGA10, CTNNAL1, ZNF382, CACNA2D2, SGPL1, TBC1D14, ZP3, ZNF493, KLHL9, LOC102724023, TFCP2, OR2B6, SEZ6, ARHGAP4, FLRT1, TNNT1, GLT8D1, ACYP2, WDR35, AMOTL1, PHF21B, SPACA9, FBXO21, C10orf143, PDCD4, GALNT3, ZC3H11A, SLFN13, NRARP, BAIAP2L1, CRAT, C14orf132, C1orf53, DET1, KBTBD11, RIT2, OSBPL2, TUBE1, CHSY1, GABRD, BEND4, C2CD4C, SURF6, CNGB3, ARHGEF2, DNMT3A, CAPS, MOAP1, NUTM2B, COPG2, DNAH8, TTC6, TEF, BRPF3, SPTBN4, PRKACB, CUEDC1, GUCY1A1, ATP11B, PMPCB, CYTH3, CHLSN, RIBC1, ATF3, EPS8L2, CCDC200, ABHD14A-ACY1, FPGS, MSRB2, RABL3, EEF2K, CCDC122, KCNH8, OR2A7, ZNF582, ABHD14B, SHISA3, FBXW4, BTD, FBLN1, PTCH1, ADGRL2, LIX1L, SPATA24, ANGEL2, PCCA, ZNF607, HDX, DDC, RAB40A, CLIC4, CNTRL, TECPR1, QTMAN, RPRML, CREBRF, FOXP3, CAMKK2, RCAN2, ECPAS, ARHGAP9, STEAP1, ZNF773, LUC7L, PHLDA1, SOCS2, BARX2, VCX3B, NVL, GALNTL6, DCUN1D1, ANO7, FAM184B, USP47, PCLO, SPNS1, WDR31, RGMB, KCTD7, CCDC90B, HPS4, OR51E1, DYNC2I1, IGFBPL1, PER2, TSPAN12, RGP1, FAM177B, SET, ARSD, PYCR3, DYNLT2B, ORC5, BMPR1B, SMARCA1, PDCD2, CSDC2, ELOVL7, LRRC8A, MMD, FITM1, KANSL1L, MIPOL1, TMEM106B, CREB3L4, C5, SPRY1, PRR15L, MYH7B, MAP2, PELI2, NIPSNAP1, PCDHGB3, MARCHF5, GRB10, ZNF320, ZBTB33, RPE65, PTGR2, ACSS3, LRIG1, PDZD4, STOM, MMP24, LCN15, ORAI3, DIRAS1, TMEM145, KATNAL2, ZNF229, SOX8, VASH2, PLCB4, FYRD1, CA8, NHERF2, FOXA1, AQP3, TBX3, CREB5, KCNRG, MAJIN, ASNS, ZNF397, EHMT1, NPIPA7, SLC7A5, ENO4, CXorf58, PLD6, EFR3B, HSPA13, FANCC, SLC29A4, KRTAP5-9, PRRC2B, ZBTB6, TRUB2, PLEKHM3, DCUN1D5, FOXH1, RNF141, ARMC6, GOLGA6B, GRHL3, IL17C, FKRP, NUP93, SIGIRR, TBC1D13, SIDT2, NFIB, MSLN, ARVCF, SYTL2, RNF138, TRIM17, PPM1M, ZNF248, KIAA0319L, SESN3, OPRL1, TBCEL, PRKCH, OCRL, FHIP1B, KIF21B, PIGZ, H3C12, NPIPB5, SLC44A1, RAD9B, CDK20, PLXND1, TUT7, TMEM86A, ZNF862, CCDC102A, ATF4, PTPA, GARS1, GNAZ, POLR2J2, SLC4A10, NNMT, DNAL4, CRACR2B, GREB1, ZNF688, CACUL1, EEPD1, CROCC2, OR2A4, MCF2L, SLC22A3, FOSL2, TRIM43B, BICD1, ZMIZ1, ANTXRL, PSD4, GPR158, ANGPT2, PIGL, SCN1B, SLC35A2, ELFN2, ZACN, CDC42BPA, CYB5D2, ADM2, PERCC1, YPEL1, AACS, STC2, SEPTIN2, EMP3, HMCN2, APBA1, IZUMO4, KCND3, ZNF605, DERL3, GIT2, COL28A1, ZIC2, CD2AP, PEX11G, ZFP41, ROPN1, GP1BB, EMB, PNLIP, STK39, RIC8A, METTL8, RARB, CAMKV, PTGR3, HSPA12B, EFCAB12, STAB2, GTF2H3, VWA5B1, CAMSAP1, HSF4, ATP6V1E2, GPRIN2, CLDN3, SGCE, CCDC149, ZNF610, VPS54, HRH3, RIPOR2, PSAT1, EPG5, NAA35, NHLRC2, PNCK, PCDHGB7, ZNF502, CHRNE, ZMYND15, RAB39B, DHRS7, ZNF510, TMEM229B, TLL2, PNMA6A, NXT2, STUM, CNGA1, GTF2IRD2B, STK32A, ITGA1, RCBTB2, PCDHB5, EMID1, ZNF843, RIMBP3, ANK3, ZFP82, CSRP2, SLC22A10, NPIPB3, ACKR2, MRRF, GPC6, SDS, CBFA2T2, GMNC, GPCPD1, WDR5B, ZNF354C, SLC25A36, PAQR8, DEFB126, VAX1, ROPN1B, NIPSNAP3A, SYT4, ZNF277, NUDT13, ZIM2, PLD1, ZNF675, PRXL2C, SEZ6L2, PIEZO1, STYXL2, BBC3, DPH7, MDGA1, LGI4, RAB14, SLC25A53, ORM1, PKIB, CFAP65, PGGHG, PDPR, BSN, F7, ZNF674, POLR2M, SLC25A32, PIK3C2A, SPDYE21, ABITRAM, MAOA, TMEM176B, ARFGAP3, UNC5A, TMEM98, RAB40C, SPART, ARRDC3, ZNF728, DSC2, UBE2E3, MME, SLX4IP, EME2, OTOGL, PATZ1, FBXO43, IKZF5, NDUFA5, BBS10, BCL2L13, HPN, PERM1, CAMK2N1, SAXO2, ZBED3, NR2C2, GOLGA2, GET4, NFATC2, HNRNPA1L2, CMTM2, RSL24D1, ANKRD63, ELP1, UPK3A, HES6, FAM43A, NPDC1, RNF152, RABL6, GTF2E1, SLC6A9, RAB5A, TTC39B, MED22, FRMPD2, NUTM2D, CCDC136, GPHA2, ZNF821, RIPK4, FSTL4, LRBA, HTR5A, KALRN, BAIAP3, SUSD6, FBXL4, DEPTOR, DBN1, TM7SF2, WDR7, SURF1, DNAJB9, HDHD5, ZNF558, SACS, NCOA7, WNT4, ST8SIA6, TMEM232, MED27, SMIM10L2A, PTPRN2, IMPG1, PCDHGA7, C2orf92, SPTBN2, ZNF43, C1QTNF1, PPP1R15B, MST1, PHYKPL, GRN, C20orf144, AHNAK2, NELFB, SGSM3, RGS7BP, POU6F2, FEV, OBSCN, ZNF569, OGDHL, BMAL2, PLCB2, ACOXL, PKNOX2, KLHDC10, CSNK1E, ARHGEF25, ZFP14, MAPKAP1, DCST2, PIM1, TIAM1, TGFBR1, COX7B2, TBC1D3K, CCDC59, CFAP157, FAM20C, CYP2W1, CEP120, DCAF17, AK3, PTPRQ, KYAT1, S1PR3, FAM117B, AP2A2, PDE9A, S100P, GOLGA8B, MSMP, TLK1, NCR3LG1, MIOS, DCDC1, ZNF585B, CFAP46, DSEL, MX1, GTF2I, ABCB4, BHLHA15, GOLGB1, ZNF724, CAPN5, LRRC26, BIK, ACAT1, ZNF257, SLC7A11, ZNF460, DEF6, KIF27, PKLR, DEAF1, VSIG10, NPW, VCX3A, IRF7, DEGS1, MGAT4A, RAMP1, TMC3, CDK9, NUDT3, MROH8, BHLHE41, LRRC56, TMEM17, ITGA2, ICA1, SLC13A3, PTP4A3, DLX1, RSPH3, RNF32, ZNF841, MED18, POU2AF3, ST3GAL3, COL1A1, RTL6, KCNQ5, GTPBP6, SHANK3, PCDHGB4, ZNF736, POLI, ACSBG2, CATSPERG, PTH1R, CPNE3, RNF41, MMP11, EPHA6, ZCCHC3, GKAP1, STXBP5, VMAC, DSG2, RAB31, TLE3, XRN1, SLC30A4, ZBTB34, TSPAN4, ZNF140, DENND1A, RNLS, FOXN4, ZNF449, EIF4EBP3, RERE, AIDA, GALNT16, CCDC191, FOCAD, PDK1, GRAMD1A, WNT3, SLC31A1, PDZRN3, CDKL3, MXD4, ZNF599, AADAT, IRS1, PCTP, MYEF2, C9orf152, GCAT, CCDC78, PNPLA4, RINL, SLC25A25, MMP7, MED12, ADPRHL1, TICAM2, MARS1, ESRP2, COLEC12, P3H2, KLHL24, TNKS2, SCUBE2, BHMT, DLGAP2, TMEM8B, TMPRSS2, SPON2, CENPV, NPTX2, ISX, GRIK2, TFDP2, ACADSB, SUN2, PTPRM, ZNF334, ERCC6L2, GRAMD4, ZNF347, SOX4, COL25A1, EPC2, RGPD8, NR3C2, SLC16A9, RBM24, ZNF772, C4B, GRIN3A, ZNF48, ZNF253, ERGIC1, PHKA1, GNAQ, CFTR, SLC1A4, STAT6, WNT8B, SLC9A3, PDLIM5, TMEM140, UVSSA, FBXO28, TES, HDAC4, ANP32B, MEI1, PMEPA1, KCTD5, IGF1R, C16orf96, LHX2, ELFN1, CRLS1, MDH1B, CHMP3, LRRC9, PCDHGA2, ARG2, NCOR2, LRRK1, SLC12A3, IGSF9, PDK2, FSIP1, ZNF214, SLITRK6, TDRD1, IGF2, CLYBL, PBLD, COL26A1, GPR4, CCDC51, HPDL, CCDC102B, BRD3, FAM149B1, NLRP11, SLC44A5, EIF3F, KLHL32, C1QTNF8, ZNF333, COMT, ACOX2, THRB, NPIPB2, HILPDA, SLC25A47, SEPHS1, ZNF189, IGIP, SOX13, OSBPL1A, ZNF445, ABCC4, XKR6, LMNTD2, GPD1L, PCDHGA3, EXD3, INSIG1, ANKRD24, TNS4, NIBAN1, RC3H2, APBB2, RIMBP3C, HACD1, TTC28, SEL1L, RXRA, TBL1X, DNM1, CIMIP2B, TM9SF3, IGSF1, BEND7, MAPK10, TSNARE1, CTDSP2, GLT1D1, MYO15B, OPN1SW, RNF144A, LSMEM2, CYP2U1, SMOC2, TRIM14, ZNF79, INSC, SEMA3G, ZNF467, SRPK2, RPS6KA3, SPECC1L, HOMER2, KRT14, ZC3H10, DOK6, ZIC3, OTULIN, GAS1, ADAMTS15, CACNA2D4, LTN1, ATXN7L1, ASB1, TNNC1, TRADD, EXOSC3, OLFM1, OSCP1, ARHGEF6, CEP126, ZNF83, ARHGEF26, NINJ1, RASEF, D2HGDH, TMEM179, ZCWPW1, JARID2, FAAH2, CCDC175, ADAMTSL4, TSC22D3, MAPK8IP2, MLLT3, UBQLN1, HERC3, BBIP1, CLEC11A, SERPIND1, TLCD4-RWDD3, TSEN2, ZSCAN18, FSCN1, DISP3, LRRC27, PGS1, FUZ, ZNF713, AGTPBP1, NKX3-1, TAT, EFCAB6, FMR1NB, ZNF730, ADAMTS1, CCDC159, ZNF623, UCHL1, CCDC14, ADGRF5, P2RX6, PLCH2, EPHA3, CFAP43, KCTD1, ITGA6, BLNK, RABL2A, UNC13C, FGF12, E2F5, TSC1, STEAP2, TOP6BL, ADARB2, SKAP2, NIPSNAP3B, ZNF442, KATNB1, GDF11, BCL2L11, NFAT5, SMAD2, OLFM2, DDX43, IRAK1, IQCE, SYNM, LRRC75A, PPM1H, THTPA, SERGEF, LYNX1, FKTN, SH3GLB2, ABLIM2, CIMIP5, PCDHGA6, REXO2, GPR179, ZBTB20, CBLN2, MAP1B, TP53I11, CLDN8, AVEN, COQ4, SPOCK1, ZNF324B, EIF3C, DUSP22, GTF3C5, A4GALT, BTBD10, LCOR, ATP8A1, KDM8, NECTIN3, PRUNE1, QSOX1, DNAJB5, ZNF135, ZNF727, PPARA, KATNIP, MET, GLIPR2, ABCA1, CECR2, YIPF6, DUOX1, FBXW2, BEX4, DENND11, KIAA1958, AHR, NANS, GIMAP6, ZNF547, GABRG3, CAB39L, APMAP, POU3F2, RARRES2, DKK3, SUGCT, SLC4A4, PLXNA3, AK5, RIC3, LAT2, FBXL8, OXCT1, MAPK6, BEX2, AGPAT2, TMEM267, JADE3, GSTO2, DENND6B, EXOSC2, PLA2G15, CNTN5, KCND2, UPK3BL2, ARRDC1, NSMAF, MGMT, ZNF24, PCDHB2, TTBK2, CERS1, TXNIP, ZNF732, TNFRSF11B, ATXN3, ELP4, FZD5, RNF224, AUH, PDE3B, DHRS13, ACAP1, COXFA4L2, MLST8, FAM120A, PRAC1, NWD1, ARL15, IFT74, RIOK3, PPP3R1, WNK3, THNSL1, PCDH7, B4GALNT2, DNAI7, MPI, LYRM7, LRP11, CCDC60, RALGPS1, ERICH2, VPS13A, MBD3L2, NREP, PIK3CB, ERVFRD-1, RHOQ, PWWP2B, ANKH, BMF, RGPD5, ENOX2, JAG1, MBD3L2B, YARS1, PLGLB2, FOXB2, PDE10A, F8, NDP, TCP11L1, PLA2G6, ZNF729, POTEJ, PCDH20, TMEM245, HIPK4, FAT1, PRKG2, DRC3, LGI3, RNF187, PABPC1L, MAPKAPK5, TRAK2, PKHD1L1, XIRP2, DYRK1B, VLDLR, CFD, VKORC1L1, ZFAND1, GTF3C4, TMTC4, SRSF8, TMEM184A, TMC6, ZNF829, SIPA1L2, FBXL17, KLHL7
Column: mmc2.xlsx-Table_S4_Down_DARO_vs_WT-Unnamed_1

Genes (1416): PPP6R2, BRF1, EDEM2, ATP5IF1, CSMD1, GPALPP1, GSDMB, PDP2, WDR47, FAN1, TENM2, PKN2, PSME4, RPL37A, RANBP2, KRTAP5-1, UBE3A, TBCE, LRP5, DOCK5, YWHAZ, SEC23A, TM9SF2, TMBIM6, ADCY5, CEP72, FOLH1, METTL5, SLC9A8, ZNF644, GAS2L3, LCOR, AP3B1, EML1, SPOPL, ECHDC2, ZRSR2, MATN2, RASSF5, CA12, HECTD2, JAZF1, FARS2, CHD2, PCBD2, SDC2, NR1I2, LIMK2, LANCL1, ABCC5, VPS4A, KIAA0232, ACAD8, ATAD2B, TMEM67, RNASET2, ZNF639, DCBLD1, GRIN2C, KHK, R3HDM1, NDFIP1, CDK14, ADD1, XPOT, MAP2K2, WDR13, RBM3, GRB10, NASP, PRRC1, AS3MT, SLC38A1, PRPSAP2, TIGD2, REV3L, AHCYL1, AGRP, GTF2H2, UTP20, CANX, ZNF678, LRBA, CRACD, IL20RB, SMYD3, MEF2A, FAM50A, NEBL, PHB2, GPR52, REST, EPAS1, TSNAX, GAREM2, G3BP2, LIPA, PHF21A, DORIP1, CCDC39, NBPF8, LATS1, CTSA, GCFC2, MCCC1, PRDX2, SLC4A7, CRAMP1, SCCPDH, NR2C1, ZNF527, ATF1, OXTR, ACTR3, SIRAL2, IL13RA1, MLF1, PYGB, ITGB1BP1, EXTL3, SIMC1, CDC42, PIGZ, TRPS1, TTC3, EFCAB5, ARL1, KITLG, TPM4, ITGB1, MINDY3, TRAPPC13, MAN1A2, RNF180, RCBTB1, APBA2, SECISBP2L, BMPR1A, MIS18A, FOXP1, ENC1, AKIRIN1, MSH3, SNX12, ITGB3BP, CHEK1, PUS10, MTG1, SLC11A2, ZNF595, MMS19, ATP6AP2, TNPO1, EGF, PRKDC, MEF2C, TPRA1, TOR1AIP2, NHEJ1, RPF2, TKFC, DDX47, RANBP3, MYLK, NUPR1, TOP2A, SLIT2, SYNE2, AQR, NAA15, GSTM3, U2SURP, CPEB2, NAA25, HNRNPH1, SRP19, KLHL3, CCNG1, ARHGAP12, MED21, MIPOL1, ENSA, ABLIM1, TSC22D1, PRRT3, PPP1R12A, MTMR12, CCDC66, PACS2, RIT1, SFSWAP, SLC6A11, RPS23, MLF2, DCP2, UBL5, SQSTM1, SLC66A2, MON2, TMEM163, NCKAP1, GSG1, WDR27, IPO8, ZFTA, HIF1AN, NEO1, TSPAN15, PPP2R2A, TRNT1, NEK2, NAPG, CCNI, RCOR1, TAX1BP1, MPRIP, USP32, MIER1, SLC35E2B, KNSTRN, PACRGL, TP53BP2, CTNNA1, TRIM24, ZNF280D, SUB1, ADRA2A, TDRD3, LSM11, SCAMP1, TMEM121B, SLC35A5, VAV3, GOLGA7, CCDC7, ZNF254, TRAK1, PNMT, WDR91, PPM1K, PHF14, CNOT4, ERN1, MZF1, MAPK1, AKAP8, CAMLG, METTL13, ZFP36L1, CFD, SCML1, RPAIN, STIM1, ERI3, B3GALNT2, GALNT10, RBM15, ATAD5, FAF1, PCSK6, GULP1, NIBAN1, DGKI, ZNF711, GATAD2B, INPPL1, FBXL17, PPP1R3B, TNRC6A, FITM2, FNTA, MYRIP, ILF3, COX11, TJP3, SFMBT1, N4BP2L2, MLLT10, SUZ12, PDXDC1, CST7, MRPS35, CUL5, WDR75, UNC50, GIGYF2, TPRG1, SATB2, HEXB, DAP3, NHLRC3, GALNT2, KHDRBS3, MORF4L1, OVOL2, CDC42SE2, GPI, EIF4E, SLC19A2, TP53INP1, ZCCHC7, NEK9, EIF4B, SVIL, INPP5K, CTSB, C1orf174, COG3, PBRM1, BCKDHB, ANKRD17, ANKRD34B, CREG1, UTP14A, SKIL, DOCK1, RPP40, NUP160, HS2ST1, PEX2, MRPS27, NLK, GLS, C9orf72, GART, CHMP2A, BPTF, RPTOR, HES1, CIRBP, LCLAT1, SEPTIN11, CRIP2, CENPA, RBM47, SPG11, HOXB13, MRPS6, OXCT1, PSD3, WDFY3, PIK3R3, FAM107B, PSMD12, USP34, XYLB, SH3PXD2A, RILPL2, ARL6IP5, CDAN1, MICU3, QDPR, TRAPPC11, NDUFAF6, CCDC18, UBA5, GMPR, STAG1, FBXO5, SYF2, ARHGAP29, ANKRD13A, SOX4, TRIM8, HGSNAT, USP33, ELOVL6, TOR3A, RACGAP1, MACIR, CLK1, PAPOLA, BZW2, MLLT1, TADA2A, LDOC1, CENPN, LEAP2, USP15, DNAJB12, USP3, RPRD1A, SERINC2, ENPP1, RNPC3, SLC25A16, CCDC47, ARMH3, DMXL2, PAFAH1B2, EXT2, ACKR4, ARMC8, GPR55, ERC1, MRPL42, VEGFA, C1orf21, RAB10, PPP1R2, SHTN1, ARPC4-TTLL3, FAM117B, PTBP1, FPGT, PPP3CA, EFCAB14, LUC7L3, DOP1B, TENT4A, LAPTM4A, BNIP2, ZNF431, LYRM1, LUC7L, SERPINI1, CCS, SAMD14, ELAVL2, PTPN23, MYZAP, SYNJ1, CEP350, CATSPERB, KLKB1, KTN1, DYRK1A, ARGLU1, NUP205, PRR16, CBFA2T2, ZMYM1, ODR4, GATA2, CHST5, NOP58, ZBTB44, CSGALNACT1, TUFT1, BBS5, KCNAB2, ENDOV, KCNMA1, KXD1, DUOX1, SRGAP1, AP5Z1, STK4, LDAF1, TOMM20, RNF145, MAPKAPK2, RGS12, WDPCP, PDCD6IP, KCMF1, THOC1, SACM1L, GADD45A, PEX19, SDHC, TRAF5, ATP6V1A, ANKUB1, NXF1, ZNF462, AQP1, MAT2A, LPP, EFNA5, HOGA1, WDR25, CDC42EP3, ASAH1, RPL15, HACL1, ERO1A, AGAP1, ZNF407, ZFYVE16, VPS54, RNF144B, TMCO2, CLOCK, SLC38A10, TMEM63A, RCC1L, TARBP1, TMEM267, QKI, PPP2R1B, ARHGEF9, DEPDC1, PHF7, LEPROT, CUL1, RAD54L2, LYSMD4, USP54, SH2D4A, RHBDF1, RNF130, EPB41, RNF187, DCTD, EVL, SMYD2, ZMYM5, ADAMTSL3, SELENBP1, LARP1, TIMMDC1, TSPAN9, FKBP1A, TMEM43, SDCCAG8, MFSD1, KCNMB3, PROKR2, DCUN1D2, NPC1, OR2D2, FRYL, ACO1, IFT38, NBPF15, SLC16A14, SKI, LIPI, SPCS3, LNX2, PIN1, YIPF2, NXPE3, ZFYVE1, RAB42, LSMEM1, L1TD1, CPEB4, HNRNPH2, ABCD3, SUMF1, CREBL2, RNF128, SRPK2, CEMIP, PXK, PPIG, EPS15, ZFYVE27, MRPS30, UPRT, GPA33, NDUFB11, SNX27, ABCG1, FAM177A1, ZNF236, KIAA0040, CROCC, P4HB, ELF3, TRAPPC6B, SLC71A2, NEK7, FCF1, SEC13, ZC3H13, TIGD3, ACTR2, ANKRD40, MYO1C, UBE2E2, CPE, MICA, IL6ST, SCOC, RAB11A, CCNH, TULP3, EIF2A, ACER3, ZMPSTE24, IDE, ARK2C, HDDC2, TLK2, GNL3, FTH1, SERINC5, PLEKHG5, ACTN4, GLYATL2, GTF2IRD1, ZSWIM9, MDM2, PRKACB, CMC1, RBMX, ICA1L, PGM1, MDM4, ZNF587, TGFBR3, ADGRV1, SEC24C, CBX4, AKNAD1, DAZAP2, PSMA1, CABIN1, ROCK2, ST3GAL1, PDZRN4, TPM1, AVL9, IFT88, NUP43, UBE2E3, RAD50, FGD4, PIAS1, ZC3H7A, G3BP1, ZNF84, SLC39A14, GK5, SNRPA1, SNX25, TNFAIP1, CCDC179, IQGAP1, ANP32E, SMAP2, AASS, EPHX1, NLGN1, PKM, MAP3K1, BTG2, ZNF184, RANBP17, GSR, TEAD1, HMGXB3, CLK2, PDZD2, SACK1E, STS, POMGNT1, WDR89, TENT2, ITM2C, ASCC3, TUBGCP3, FTO, CMC2, SLC16A1, TOB1, SORT1, TMF1, LUZP2, SLC35F6, TOP2B, FN1, CHMP7, MIER2, DNASE2, LARS1, SEMA4G, ATP1A1, PSAP, GMPS, ZFP30, IRF2BP2, NAB1, PFDN2, ZBTB25, ANLN, PRKAR1A, CYRIB, MAGT1, SLC38A9, BAG4, HNRNPR, SEL1L, GDAP1, PATJ, ZNF383, MFSD11, MTG2, SLC20A2, ZNF618, TTC17, ATP9B, NDUFA9, LYPLAL1, CFL1, AARS1, EXOC7, SMCHD1, HNRNPA0, HAPSTR1, TLX3, ATP1B1, TAB2, NF1, SLFN5, TAS2R13, TMEM120B, GANC, TMEM185A, UQCC5, PXN, NRG3, CDK19, UQCRB, KIF5B, RALGAPB, ANKRD10, CNIH4, RWDD3, ATP2C2, BEX5, PPP1R9B, ETFA, EIF3A, SSR1, CLEC3B, UCP3, PAFAH1B1, DBT, REXO2, RPS15A, PRKD1, CLK4, CLEC16A, GK, DNTTIP2, ACTRT1, TIMP2, CWH43, CFAP97, CHST2, ANAPC1, SF1, ZFAND1, DDX10, TANGO6, TNFRSF10C, SLC41A1, SLC9A7, TOR1AIP1, SOX8, ZNF101, RNF111, AFF4, GLO1, NAA60, KSR2, POLR2B, LARP1B, PHF3, NDRG2, INTS10, ATP2C1, NSMCE2, ARFGEF1, RTN4, AR, NDUFS1, TMEM106B, NCOA4, TMTC1, FBXL5, RBM39, HELLS, AAK1, CDYL2, PCF11, HOXA9, HLTF, PCID2, ZFAND3, PGD, BCAS3, GNG5, FZD6, FAM111A, STK38L, RPLP1, LRIG2, BMS1, SLC44A3, DOCK4, TINF2, UBE2Q2, NSUN2, SULF2, LRRC59, SEPHS2, MFF, SPTSSA, PDS5B, CSNK2A3, RPL10, NUDT12, SCMH1, NTNG1, USP31, DLG1, CLASP2, MST1R, NET1, SLC38A2, FLVCR1, FRS2, GRAMD1A, PTPN12, NDUFV1, VPS26A, DNAJB11, DCK, IGHMBP2, PIK3CD, C5orf24, HSPA9, BRD7, MTUS1, SLC25A37, ATF7, HP1BP3, INTS8, PPP4R3B, ETV6, SEC23B, ARMCX3, NSD1, BTBD3, ZNF680, CDON, AHCYL2, RPL5, CHMP4B, SMIM29, STBD1, RBBP7, DDX3Y, PTTG1IP, WDR41, PPFIA1, LPIN1, PPIP5K2, COPG1, YWHAE, CDKL1, VPS13C, ZCCHC4, EXOG, PSMD6, SUCO, NFIC, IGF2R, ATOX1, H2AZ2, RNF10, VPS72, TMCC1, CHD9, CCNG2, SLC33A1, TMEM33, LARP4, ALCAM, GLB1L2, ANKRD26, RSU1, GLIS2, CDHR3, KMT2C, GTF2F2, DECR1, MGST2, DHX35, ENAH, CHM, NKTR, JUN, AP1AR, SGPP1, LARP4B, CTNND1, CTDSPL, SPG21, COG6, MAT2B, ACTG1, NAALADL2, HNRNPC, IGSF8, LZTFL1, VPS37B, SLX4IP, SEMA3C, USP9Y, ZW10, BKGD, MCUR1, ERCC3, NUP133, RALB, C1orf74, KATNAL1, IL17RB, SERP1, ELMOD2, G2E3, FBXO11, PABPC1, SSR2, NMT1, BARD1, NEUROG3, GOLGB1, TFAP2E, DISP1, NADK2, GARIN1A, OGT, GTF2E2, SNED1, ESRP1, LITAF, SARAF, CNIH1, ZNF841, BIRC2, CENATAC, DRC1, MSL1, RCC2, SCP2, MARK2, SREK1, UGDH, CPS1, LAPTM4B, PSMD3, MTMR7, TRMT11, CYTH3, ID1, APOBEC4, TRIM45, DIAPH3, RBCK1, USP24, GNPTG, MAML1, MIA3, LNPK, YAP1, IMPA1, EMC2, UCK1, OTUD7B, CD180, MTAP, IPO9, SLC39A8, JAKMIP3, NIFK, BIRC6, NEMF, SLC35D2, ZNRF3, TRAPPC10, ERGIC1, RAP2A, TAF15, SAR1B, BANP, EIF2S1, PPP6R3, RUSC2, LAMC2, SGK2, COPS8, PPP4R2, UBE2H, AP5M1, HNRNPLL, EFR3A, ZNRF1, SCFD2, CGGBP1, DMXL1, ZNF577, MKKS, RPS6KA5, LAMA3, DIAPH1, PCYT1A, CIMIP6, UBXN2B, LRPPRC, PARP1, NFXL1, PGAP1, AP1G1, ADGRG3, GNAI1, SPPL2A, STAU1, CHTOP, MGST3, CCAR1, PRKAA1, AHNAK, ABR, MTHFD2L, SLC26A1, BHLHA15, MAU2, WIPI1, KANSL2, SH3D19, COA5, PRRT2, AASDH, PTPN11, MRTFB, DUSP14, MRPS31, CPNE1, CBX5, OVCH1, MNAT1, SAMD12, TMEM135, SLC35E3, ST14, TBL1XR1, FLT1, POLR2A, RPL27, ANKRD11, ORMDL1, EP400, CEP192, NFKBIZ, DIP2A, EPHA6, UBE3C, WASHC3, PLS3, CMTM6, HADH, CKAP2, PSPC1, CASK, SSR3, NISCH, TARDBP, ARL8A, IFT81, STX12, LMAN2, PPDPF, GARIN2, TBC1D26, DPYSL2, FAT1, COL17A1, ZMIZ1, ATP9A, ATP6V1D, NUCLEOLIN, ANKMY2, SUN1, CMYA5, TMED5, NUTM2A, FAABTP, TC2N, TFRC, GPX8, MTA1, ABHD17A, TMEM259, CYB5B, SLC30A9, AGPAT3, COQ2, ATP2A2, CLASP1, BCOR, LDLRAD3, TRIP13, UBA2, FAR1, TMC5, SDE2, PRMT7, ARPC5, RABGEF1, TMED7-TICAM2, SLC7A1, EXOC1, UBR5, NBEA, KPNA6, ZBTB34, TM9SF3, AP2M1, RBM7, TAOK1, E2F3, RNF11, CLN8, NIN, GNS, CERS6, MTMR6, VEZF1, TSEN2, ATRN, FYCO1, TTC39A, ABCC11, CACNA1D, MAST2, PIK3R1, PUM1, TNKS, CAPN13, NFAT5, LMO4, WNT5A, SS18, ATP6V0A2, S100A11, CSNK1A1, TK1, HLF, ATP6V0A1, SPPL3, TMEM63C, LMNB1, PRIM2, ADK, SLC39A9, PPP1R12B, RHOB, TXNIP, ZNF787, JPH1, PTPRU, MAPK14, TPPP, FNBP1L, PPP1CC, FAM174A, CAPN2, RDH11, LASP1NB, PPP1R21, SLC3A2, SETD7, EIF5, HNRNPU, EDEM3, FUCA1, SORL1, SH3BP4, EIF4A2, RRAGB, ATG101, FAM177B, TIMM17A, VPS13B, NRAS, MARCHF6, GBE1, CBFB, TPD52, STAM2, ATG2B, CSNK2A1, FBXO4, PON2, MOCOS, CD9, KDM6A, ABL2, C20orf96, PDCD6, TXNDC11, SNAP91, ZNF274, HMG20A, ARF3, CTR9, DCP1B, NADK, CCDC6, EDEM1, AGO3, TUSC3, MTHFD2, AASDHPPT, GRAMD2B, CSDE1, PTEN, DMRTA2, WDR11, IARS1, UHMK1, DPH5, OR8D1, AMD1, MAPK9, MYSM1, TFB1M, ATP2B1, YEATS2, MPV17L, MYO9B, C1orf54, DIP2B, CFAP44, CD164, TOMM70, ALG10B, TSPAN14, AIFM1, ID3, DIO2, CLCC1, ZNF133, MACF1, RFT1, CHD5, SLC25A36, ATP6V1E2, PDIA4, LAMA5, GRK2, TMCO4, CREM, VWA8, CALM1, NRP1, SELENOI, DNAJC6, GHITM, TMEM245, BAZ1B, HSD17B4, CC2D2B, NAXE, CCNL1, MTMR3, CCND1, PTPRF, PRP4K, MME, POLR3E, NRBP2, APPBP2, PTK2, NABP1, TMEM127, NDST1, SCARB2, SRD5A1, MACROH2A1, VGLL4, SMIM28, PDS5A, FAM111B, CHST15, INTS11, CKAP4, LY6G5B, NCOA2, DNAJC3, WAC, IFT46, GM2A, C17orf58, TLE1, ZNF146, HDAC1, TRIP11, GRHL2, KCNK1, REEP3, C1orf52, LLGL2, MAP2K4, PPP5C, MYO19, DNAJC10, GLYR1, APCDD1, DIXDC1, PROS1, ARHGEF12, C1QBP, DESI1, AKAP6, SLC25A24, LRRTM4, CAMK2N1, HNRNPA3, ZNF432, COX7A2L, NBPF12, UBE2K, NIPAL2, GATAD1, MAP4K1, RTKN2, ZNF700, MSI2, SETD2, MRPS25, BPNT2, POLR3A, KCNS2, EIF4G3, LYPD8, RASA2, LSM1, DUSP2, H4C8, WRAP73, PRCC, SUPT16H, RAB7A, CAMTA1, MIOS, FEM1B, PABPC1L, NOP53, GEMIN8, MRNIP, RTN3, TPD52L1, FXN, RAB11FIP3, CARS2, KIF16B, SRP9, ZDHHC23, PCGF2, MPHOSPH8, ARHGEF7, CAND1, HPF1, ACSL1, ARID5B, THEM6, HGFAC, ITSN1, ZC3HAV1L, MCCC2, RAB21, TBK1, ZFAND5, HTR2A, CDKN1B, FLNB, EPHX4, FUBP1, DUSP16, EIF4E3, SERPINB5, CD47, MID1, TSPAN8, ZNF784, XPO6, TAF1D, FAM120C, FOXRED2, CEP164, SCRN3, GOLM1, LIMCH1, GPCPD1, RALGAPA1, HECTD1, KDM5B, TRAM1, ARHGDIA, IQCE, PARP9, HERC4, BRIP1, PXYLP1, CD46, MROH1, MIER3, CLSTN1, CNGA1, ZNF703, AFG2B, ZMYM2, FAM193A, KIAA1217, LNPEP, ATRX, BRPF3, RPLP0
Column: mmc2.xlsx-Table_S6_Hyper_ψ_DARO_vs_WT-Table_S6_The_hyper-ψ_genes_in_C4-2B_DARO_group_compared_to_C4-2B_WT_group

Paper: PMC13564067 (part 4 of 6)
